Paper: PMC10806268 (part 135 of 167)
Source: Rummagene, which extracts columns of genes from supplementary tables. Genes are given as human symbols even where the study used another organism, and not in the table's order.

Column: mmc5.xlsx-h_all_v2022_1_Hs_symbols-Unnamed_695
Genes (254): A4GALT, ABCA4, ABCC1, ACACB, ACTN4, ACVRL1, ADAMTS9, ADCK1, AGBL4, ALS2, ANGPTL4, ANGPTL7, ANO1, ANO7, APRT, AR, ARPC1A, ASAH2, ATF4, ATOH1, ATP5F1E, BCL11A, BCR, BMP2, BMP6, C1QTNF12, CACNA2D2, CALM2, CARD9, CCDC40, CCDC8, CCL16, CCL25, CCNQ, CCT6A, CD1A, CD83, CDC73, CDK16, CDK5R1, CDK5RAP3, CDKL2, CHPT1, CHST4, CRLF2, CX3CL1, CYP4F3, DDO, DEFB1, DST, DTL, DUS2, DUS3L, EDA2R, EFL1, EHMT1, EIF2AK4, ELAPOR1, ENO4, EQTN, ETAA1, FBXL15, FOXD4L4, FOXL2, FXYD7, GATAD2A, GNG2, GPRC5B, GUCY1B1, H2AC6, H2BC6, H4C11, HACD3, HEATR1, HMX2, HOOK3, HOXB5, HOXB8, HSBP1, HSPA1A, HTR1B, HTR2A, IARS1, IFNA10, IFNA8, IFT20, IGBP1, IGF1, IL10RA, IL12B, IL15RA, IL3, IMMP2L, INSL4, IRGM, ITGAV, ITGB8, ITPR1, IZUMO1R, KCND1, KCNJ13, KCNK17, KCNMA1, KCNQ3, KIT, KITLG, KLF4, KLKB1, KNSTRN, KRAS, KRT75, KXD1, LAG3, LAMP1, LAPTM5, LFNG, LHX2, LIG4, LMO7, LRPAP1, LTF, MAK, MED25, MEN1, MFAP5, MIA2, MMP12, MOS, MRPL17, MTOR, MUC1, MYO5A, NALF1, NCOA6, NDST2, NDUFA13, NDUFC1, NEFL, NFKBIZ, NHERF1, NIT2, NOG, NTN1, NUAK2, NUDT11, NUGGC, OAT, ODAM, OMP, OR1J1, OR9G1, PABPC4, PAX5, PBK, PBX1, PCF11, PDZD11, PER1, PEX5, PF4, PGS1, PINX1, PKD2, PKN1, PKNOX1, PLA2G1B, PLEC, PML, PNPLA3, PPIA, PPP1R3A, PRKG1, PRRX1, PSCA, PSEN2, PTGER1, PTGS2, PTPRD, PVR, RAD23B, RAD51C, RAE1, RAP2C, RETSAT, RFPL4A, RHOH, RIC1, RNF135, RNF225, ROCK1, RPLP1, RPS7, RRAGD, S100A6, SCUBE2, SEMA3E, SEMA6D, SERPINB3, SERPINF1, SH3RF1, SHC1, SHROOM3, SIDT2, SLC12A2, SLC1A1, SLC6A7, SLIT2, SLK, SMAD4, SMARCC1, SMG9, SMO, SMPD1, SNRPD1, SOS1, SPATA31A1, SPOPL, STING1, STXBP3, SUPT6H, SYNJ1, SYP, TAFAZZIN, TAS2R10, TBC1D15, TBL1X, TBX4, TCF7L2, TET1, TFPI, TGFB1, TGFBR1, THADA, THOC1, THRB, TIA1, TNF, TNFAIP3, TNFSF10, TRAF7, TRPC5, UBA52, UBP1, UNC5C, USP9X, VAPA, WDFY1, WFDC1, WNT10B, XCL1, XRN1, YWHAZ, YY1, ZMIZ1

Column: mmc5.xlsx-h_all_v2022_1_Hs_symbols-Unnamed_696
Genes (252): ACVR1, ADAM9, ADAMTS1, ADAMTS18, ADGRG6, AIMP2, AMIGO3, AMTN, ANAPC11, APOBEC1, APOE, APP, AQP2, AREG, ARF6, ARHGAP1, ARK2C, ARPC5L, ARRB2, ATG9A, ATP6V0B, ATP8A2, ATR, AURKAIP1, AURKB, BAAT, BARHL2, BBS4, BCCIP, BIK, BMP4, BPIFB2, BRCC3, BSG, BTK, CAB39, CACNG7, CALR, CBFA2T2, CCDC136, CCL4, CD19, CD1B, CD22, CD247, CDA, CFAP119, CHP2, CHRFAM7A, CLDN1, CLEC11A, CLSTN3, CRK, CX3CL1, CXCR4, CXXC4, CYP4F2, DAZ3, DHX57, ECI2, EVPL, FOXA1, FXYD6, FZD5, GATB, GDF5, GEMIN6, GLT6D1, GNG8, GON4L, GPAM, GPRC5C, GUCY2C, H2AC4, H3C4, H4C6, HES5, HOXB7, HOXB9, HRAS, HSF1, HSPA1B, HTR1D, HTR2B, IFI27L2, IFNA10, IFNA13, IFNG, IFT22, IFT57, IGF1, IL16, IL17D, IL20RB, IL4, ISL1, ITGB1, ITPR2, JPH1, JPH2, KATNAL1, KCND2, KCNJ14, KCNMB1, KCNS1, KLHL25, KLRC1, KY, LGALS9, LIPF, LLGL2, LONP1, LPXN, LRRC4C, LRRC8D, LTA, LTC4S, LTK, LZTS2, MAN1A1, MAPK6, MED10, MET, MGST1, MIF, MINDY4B, MLXIPL, MNT, MOV10, MS4A4A, MXI1, MYO18A, MYO7A, MYOCD, NAA16, NADSYN1, NCK1, NDFIP2, NDUFC2, NELL1, NF2, NLRC4, NOD2, NOS3, NSUN3, NUP62CL, OFD1, OPHN1, OR1B1, OR5AK2, PADI6, PALM, PARP16, PAX6, PBX2, PDGFC, PDX1, PER3, PF4V1, PGAP1, PGF, PICK1, PIH1D1, PITPNM1, PKHD1, PKN2, PLAG1, PLEKHA4, PLGLB2, PLSCR3, PNLIPRP2, POMC, POR, PPP1R2C, PSMB11, PSMC2, PTGER2, PTK7, PTPRC, PTPRE, PTTG1IP, RAD51B, RAD9B, RBM10, RBM28, REEP2, RHCG, RHOG, RND2, RNF43, RNFT2, ROBO1, RORA, RPL22, RPLP2, RPS27A, RPS6KA5, S100A8, SCUBE3, SEC62, SFPQ, SH3GLB1, SHH, SLC10A1, SLC26A6, SLC5A3, SLC6A8, SLIT3, SMAD1, SMARCC2, SNAI1, SNCA, SNX6, SOCS6, SOX9, SPAG1, SPOCK1, SQSTM1, SRCIN1, SRRT, SSNA1, SYT1, TAS2R14, TBX2, TCP1, TGFB1, TGFB2, TGFBR2, TLR9, TMEM175, TNFAIP3, TNFAIP6, TREML1, TRIAP1, TRIM67, TRIM75, TRIP12, TRPM2, UGT2A2, UQCRC1, USP27X, USP36, VAMP7, VAV2, VSTM5, WDR48, WFDC1, WIPI1, XBP1, XCL1, ZC3H12A, ZPR1

Column: mmc5.xlsx-h_all_v2022_1_Hs_symbols-Unnamed_697
Genes (252): ABCC1, ABCC10, ABHD17B, ACP5, ADAM33, ADIPOQ, AKR1B10, AMIGO2, ARFGAP3, ARHGEF7, ARNT, ARTN, ATP1B1, ATP5PB, BBS4, BMAL1, BST1, BUD31, CALM1, CAPNS1, CBLL1, CCDC137, CCL4L2, CCR2, CD1C, CD27, CD40, CDK5RAP3, CDNF, CELA2A, CELSR1, CFAP410, CFAP73, CFI, CFP, CHD8, CLEC7A, COPS7B, CREB3L1, CUL3, CX3CL1, DAZ2, DCAF10, DDX4, DMRT3, DNAJB2, DNAJC10, DOCK8, ELOVL2, ERAS, ETNK2, FGF23, FOXA2, FXYD5, GHRL, GPHRB, GPR137B, GUCY2F, H2AC17, H2BC17, HELZ2, HOXC4, HSPA2, HTR1E, HTR2C, IFNA13, IFNA14, IGF2, IGL, IL12A, IL17A, IL1B, IL5, IMPG2, INS, IRS1, ITGA1, ITGB3, ITPR3, JAK1, KCND3, KCNJ15, KCNK6, KCNN1, KCNS2, KIF26B, KIFC2, KL, KLHL22, KLRD1, KRAS, KRT24, LAMP1, LAMP2, LAX1, LDHC, LHCGR, LLGL1, LMAN1, LOXL2, LRRC47, LRRC4C, LRRC7, LTA, LYN, MAP1A, MAP2K1, MAP3K10, MAP3K14, MAP3K5, MAPKAPK3, MBTPS1, MCUR1, MGST2, MIF, MKKS, MRPL12, MRPS14, MS4A1, MSGN1, MTMR2, MYADM, MYB, MYO9A, MYOZ2, NANS, NDUFC2, NDUFS1, NECTIN2, NEFL, NLE1, NME8, NOD2, NOP58, NUMB, NUMBL, OAZ1, OPRD1, OR13H1, OR5B2, OXCT2, PAX9, PBX3, PGAM1, PGK1, PID1, PIGM, PIR, PLAGL1, PLCG1, PLCG2, PLEC, PLEKHF1, PLGLB1, POU4F2, PPP1R3C, PPP2R3C, PRAMEF12, PRKCZ, PRKD1, PRKN, PRR7, PSMA6, PSMC3, PTGER3, PTPRF, PTPRJ, PTTG1, RAB6C, RAB7A, RAD51D, RAG1, RBBP6, RBM10, RBPJ, RELCH, RFWD3, RHOA, RIPK2, RNASEH2B, RNF40, ROCK1, ROCK2, RORB, RPS6, RSPH4A, RYR3, S100A9, SCN5A, SDC1, SFRP1, SH3RF1, SHOX2, SHTN1, SIAH1, SIDT2, SKP2, SLC12A2, SLC39A10, SLC5A3, SLC6A9, SLF1, SLK, SLX1A, SMAD3, SMAD7, SMARCD1, SMPD1, SOD2, SOX18, SOX9, SP3, SP5, SPAST, SPNS1, SPP1, SRCIN1, STIL, STMN4, SYAP1, SYK, SYT4, TAOK2, TBX6, TCP11, TERT, TGFB2, TGFBR2, TGFBR3, THADA, THG1L, TMEM106B, TMEM67, TNFRSF1A, TNFRSF1B, TRIM39, TRIM49, TRIM59, TRIM64B, TUT7, UBE2J1, UQCRFS1, VANGL2, VEGFA, VMA22, WRAP53, YES1, ZCCHC17, ZIC1, ZMYND10, ZNF705A, ZNRF1

Column: mmc5.xlsx-h_all_v2022_1_Hs_symbols-Unnamed_698
Genes (248): ACHE, ACVR1B, ACVRL1, ADIPOR1, AGGF1, AHNAK, AIMP2, ANO3, APOE, APPL2, AQP10, AR, ARID4B, ARSB, ATM, AXIN1, AXIN2, BBS2, BCL11A, BCR, BDNF, BIRC7, BMP15, BRSK2, C3, CACNA1G, CALM3, CAPG, CATSPER4, CCL3L1, CCL5, CCN1, CD1D, CD28, CD38, CD3E, CDKAL1, CEACAM1, CENPH, CEP290, CEP85L, CHMP4C, CHMP5, CITED1, COL4A6, CPA6, CPNE5, CYRIA, CYTL1, DCUN1D5, DEGS1, DNAAF19, DNAJA1, DPEP2, EIF2AK3, EXOC6, F11R, FADD, FBXL20, FOXA3, FOXP3, FRMPD4, FXYD4, GET3, GK, GLB1L, GUCA1C, GUK1, H2AC18, H3C6, HLA-DRB4, HOXC11, HOXC5, HSBP1L1, HTR1F, HTR3A, HVCN1, IFI16, IFNA14, IFNA16, IFNA2, IGLL1, IL12B, IL27RA, IL4, IL6, ILK, INPP5B, ITGA2, ITGB1BP1, ITIH5, ITPKB, JAK2, KCNE1, KCNG4, KCNJ16, KCNN2, KIF1A, KIF24, KNG1, LAPTM5, LBP, LCP1, LEP, LIMS1, LIN28A, LMNA, LTB, LYN, MAP1B, MAP1LC3A, MAP2K2, MAP2K5, MAP3K11, MAP3K7, MAP4K2, MGST3, MRPS12, MRPS18A, MYBL1, MYO10, MYO18A, NANOS2, NBR1, NEUROD1, NHERF1, NID1, NLGN2, NR3C2, NUPR2, OAZ2, OPRK1, OPRPN, OR5B12, PANK4, PCBP4, PCIF1, PDE2A, PDGFD, PDPR, PGAP3, PGC, PHIP, PIEZO2, PIK3C2A, PIN1, PINX1, PLCG2, PLD1, PLS1, PLSCR3, PNPT1, POLR2G, POLR2J3, PPM1D, PPP1R3D, PPP2R3C, PRAMEF8, PRKACG, PRKDC, PRKG1, PRP4K, PSMB8, PTCH1, PTGER4, PTPN1, PTPRG, PUS7, QARS1, QSOX1, RAB37, RAB7A, RAD52, RAN, RAPGEF2, RBM15, RHOA, RIMKLB, RLIM, RNF113A, RPL11, RPS2, S100B, SAXO6, SDC4, SELENON, SERPINF2, SFRP2, SFRP4, SHANK1, SHB, SHISA7, SHTN1, SIRT7, SIX4, SLC16A1, SLC1A1, SLC25A11, SLC6A11, SMAD4, SMARCD2, SMC3, SNCA, SOX2, SOX9, SPAG4, SPATA20, SPG7, SPRY4, SPTBN2, SPTBN5, SQSTM1, SRC, SSH1, STARD5, SURF4, SYT5, TADA2B, TBX15, TESK1, TF, TGFB3, THBS1, TIE1, TLR9, TMPRSS11A, TNFAIP3, TNFRSF1B, TPGS1, TREM2, TRIAP1, TRIM14, TRIM49C, TRMT6, UNKL, UPF1, UQCRH, USP5, UXT, VEGFB, VPS18, VPS35L, WNK3, XIAP, YY1, ZC3H12C, ZC3H14, ZNF429

Column: mmc5.xlsx-h_all_v2022_1_Hs_symbols-Unnamed_699
Genes (249): AARS2, ACTN2, ADGRB3, ADIPOQ, ALS2, APOE, APP, ARG1, ARHGAP22, ARID1A, ARL1, ARL2, ASNS, ASS1, ATP5PB, ATP5PO, ATRX, ATXN3, AVPR1A, AXIN2, AZI2, B4GALT6, BAG5, BANK1, BAP1, BAZ1B, BCL7C, BCOR, BLOC1S3, BMP10, BMP6, BRAF, BRCA1, BSN, BST2, BTG2, C3, CAPN3, CASQ1, CCDC187, CCL11, CCL3L3, CD1E, CD27, CD80, CDC73, CEP78, CFAP43, CFLAR, CHP2, COL28A1, COPS3, CPNE5, CPTP, CXCL12, CXCR5, CYP2W1, DAZ4, DDIT4, DDX60L, DHX58, DLG5, DPM3, DTL, DUSP16, DUSP22, ERRFI1, FEZF1, FGF23, FIGLA, FZD5, GABBR2, GGPS1, GJC3, GNG8, GOLGA5, H2AC20, H4C13, HGSNAT, HNF4A, HOXC13, HOXC6, HSPA1A, HSPA8, HTR2A, HTR4, IFI27, IFNA14, IFNA16, IFNA17, IFT70A, IGF1R, IL12RB2, IL1B, IL6, IL6R, ING1, INPP5F, INPPL1, ISL1, ITGA4, ITPR3, JAK3, KCNB2, KCNK1, KCNN3, KCNS3, KDM7A, KMO, KRTAP4-4, LCK, LEP, LEPR, LMNB1, LTF, LTN1, LUC7L2, LZTS3, MAP2, MAPK1, MASTL, MCOLN1, MEAK7, MLLT1, MLLT3, MMAB, MRPS10, MRPS11, MT3, MXD1, MYBL2, MYOC, NARS2, NDEL1, NDUFS2, NEUROD2, NFE2L2, NGRN, NIBAN2, NLRC4, NME1, NOD2, NOL3, NPC1L1, NR2F2, NTN1, NUDT15, ODC1, OPRM1, OR5AN1, PARD3, PARD6A, PECAM1, PF4, PGLYRP4, PHB1, PIK3CA, PIK3R6, PKM, PLCH2, PLEKHN1, PLK1, PLXNA1, PNPLA2, POLR3GL, POMC, PRAMEF11, PRAMEF17, PRRX1, PTEN, PTGFR, PTPRJ, RAB39A, RAC1, RAC3, RAG1, RAP1GAP, RCC2, RDH11, REEP5, RFPL1, RNFT1, RPAP3, RPL26, RPS14, RPS2, RPS26, RPSA, SAMD4B, SCN5A, SDCBP, SEMA3E, SERPINF2, SFRP4, SHH, SHISA9, SHMT2, SIRT6, SLC16A2, SLC17A7, SLC1A2, SLC28A3, SLC44A4, SLC6A12, SMAD7, SMARCD3, SOS1, SOX10, SOX4, SPAM1, SRC, SSH2, STIMATE, SUMO4, SYNPO2L, TACR2, TAP2, TBX22, TBX3, TCIM, TDRD1, TESC, TFEB, TFR2, TGFBR2, THY1, TK1, TMEM38B, TNRC6C, TP53, TPCN1, TRAF2, TRAPPC4, TRPA1, TWF1, UACA, UBL7, USP8, VDAC1, VEGFC, VENTX, XRN1, YTHDC2, ZAP70, ZC3H12D, ZFP91, ZNF445, ZPR1, ZWILCH

Column: mmc5.xlsx-h_all_v2022_1_Hs_symbols-Unnamed_700
Genes (246): ABCF1, ACADL, ACTR8, ADGRB3, AGBL3, AKIRIN2, AKR7A2, APOL6, APP, ARG2, ARSB, ARSG, ASB12, ATAD2B, ATF4, ATG9A, ATP6V0E1, ATP6V1G2, ATP7B, ATP8B1, AUP1, AVPR1B, B4GALT5, BAD, BAIAP3, BAK1, BBS4, BCL10, BCL7B, BIRC5, BMP15, BRCA2, C3AR1, CALR, CAPZA1, CASP3, CASQ2, CCL14, CCL3L3, CCN3, CD3D, CD40, CD86, CDHR1, CEACAM1, CPAP, CTNNB1, CYBB, CYTL1, DEFB103A, DIAPH3, DNAJC17, DPPA5, DUSP16, ELMO2, ERI1, EXOSC3, FAM161A, FNIP2, FOXL2, FXR1, FYCO1, FZD4, GATAD2A, GMFG, H2AC6, H2BC8, HDAC9, HES5, HHIP, HNF1B, HNF4G, HOATZ, HOOK1, HOXC8, HOXD3, HSPA1B, HTR2B, HTR5A, IFI35, IFNA13, IFNA17, IFNA21, IFT57, IGF1R, IGF2R, IL13, IL15, IL2RB, IL6ST, ING2, ING5, INO80, INPP5K, IQGAP1, ITGA3, ITGA5, ITGAV, JAG2, JUN, KAT6A, KCNA1, KCNF1, KCNK2, KCNN4, KIAA1217, KIF15, LCP2, LEPROT, LFNG, LHCGR, LHX3, LPP, LUM, MAF, MAP6, MAPK1, MAPK3, MBIP, MCUR1, METTL8, MMP9, MRTO4, MSANTD1, MTERF3, MTMR4, MTR, MTSS1, MYC, NAPB, NDUFS3, NEUROG1, NFKB1, NPSR1, NR3C2, OGG1, OR4D10, OXT, PAPSS2, PCBP2, PCNA, PDE4A, PDF, PDSS2, PEX5L, PI3, PICK1, PIK3CB, PINK1, PIWIL2, PLD1, PLN, PLP1, PLXNA2, POR, PRAG1, PRAMEF6, PRDM9, PRSS56, PSMD1, PTAFR, PTGIR, PTPN1, PTPRK, PZP, RAB7A, RAF1, RAG2, RAPGEF2, RARA, RBMX2, RBPJ, RC3H2, RDH5, RECQL5, RELN, RGS21, RNASE2, RNF123, RNF125, RNF128, RNF220, RNPEPL1, RPL37, RPL37A, RPS19, RPS3, RPTOR, S1PR2, SEMA4G, SFRP5, SFTPD, SH3BP5L, SKIL, SKOR1, SLC12A2, SLC1A3, SLC22A2, SLC39A8, SLC45A2, SLC4A10, SLC6A13, SLFN11, SMARCE1, SMURF2, SOX1, SOX18, SOX5, SPI1, SREBF2, SRF, STIL, STK3, SULT1A4, TACR1, TAPBP, TAX1BP1, TEX10, TGFB1, TGFBR1, TGFBR3, TIE1, TK2, TMEM14C, TNIP2, TOMM20L, TP53INP1, TPR, TRAF3, TREM2, TUBB6, UBB, UBIAD1, ULK1, USP45, USP7, VAMP1, VAMP3, VDAC2, VMAC, WARS1, WIPI1, ZBTB16, ZFYVE19, ZNF233, ZYG11B

Column: mmc5.xlsx-h_all_v2022_1_Hs_symbols-Unnamed_701
Genes (250): AACS, ACER2, ACVR2B, ADAMTS12, ANGEL2, APOL5, AQP3, ARCN1, ASPSCR1, ASTN1, ATP5MC1, ATP7A, BCL2, BICD1, BLK, BMI1, BMP2, BMP4, BRCA2, BTK, BTRC, C4A, CACNA2D4, CACTIN, CAMK2A, CAPZA2, CARNS1, CASP8, CCAR2, CCL19, CCNJ, CCT3, CD34, CDC14B, CEMIP, CFAP100, CHMP1B, CHMP6, CHPF2, CHRNA6, CPNE3, CUL7, CWC25, CXCL10, DEFB131A, DHFR, DLG5, DNAI2, DNAJA1, DNAJC1, DPF3, DPPA4, DSCAML1, EDEM1, EIF2AK4, EML6, ENC1, FBXL8, FXYD1, FZD7, GNL3L, GRXCR1, H2AC4, H2BC13, H3C11, HAND2, HMGA2, HOXC9, HOXD9, HSP90AB1, HSPA1L, HTR2C, HTR6, IFIT2, IFNA17, IFNA21, IFNB1, IGFBP3, IL2RG, IL7, ILF3, INSIG2, ITGAM, ITGAX, JADE1, JAK2, JPH4, JUND, KCNA5, KCNG1, KCNH7, KCNK3, KCNQ1, KCTD17, KIF2B, KLF4, KLK6, KMT5A, KRT1, LAMTOR1, LARP1B, LATS1, LCE1D, LDLR, LGALS9, LIMS1, LMNA, LPCAT2, LRP6, LSM10, LY9, MAFG, MAOA, MAP3K20, MAPK3, MAPT, MAZ, METTL14, MLXIPL, MMP9, MNAT1, MSX1, MUL1, MYCL, MYDGF, MYO15A, NAA38, NAT10, NBDY, NCAM1, NDUFV1, NF2, NFKBIA, NLRC5, NPM1, NRARP, NRP2, ONECUT1, OPHN1, OR4D9, OTUB2, P2RX1, PABPC1L2A, PABPN1, PAPSS1, PCARE, PCSK4, PDE4D, PELO, PFN1, PI4K2B, PIM1, PLAAT1, PLSCR1, PLXNB3, PML, POU1F1, POU4F1, PRAMEF12, PRDM11, PROX1, PSMD2, PTH1R, PTPRR, PTRH2, PYCR2, RALB, RALGPS2, RAN, RARB, RASL10B, RBPJ, RDH16, RECQL5, RGL2, RIF1, RNASE3, RPL13, RPS3, RPS3A, RRAS, RSAD2, RTRAF, RYK, SEC22B, SEL1L, SELP, SEMA4G, SERPINB9, SESN2, SGMS1, SGTB, SHANK1, SHH, SHISA6, SIAH1, SIX1, SLAIN2, SLC16A1, SLC26A6, SLC28A3, SLC30A5, SLC35B4, SLC37A1, SLC8A2, SON, SOX9, SPINK1, SPOCK2, SPP1, SS18, SSTR3, STK4, STON1, SYAP1, TBX3, TCF3, TDP2, TFEB, TGFB2, TH, TIAL1, TLR3, TMEM237, TNFSF8, TOP1, TPTE2, TRAF4, TRAF6, TRAPPC6A, TRIM54, TRPM1, UCHL1, USP17L8, VAMP2, VAMP3, VDAC3, VPS28, WDFY4, WDR19, WNT2, WNT4, ZBTB41, ZBTB7B, ZC3H12A, ZC3HC1, ZMYND10, ZNF430, ZNF445, ZP3

Column: mmc5.xlsx-h_all_v2022_1_Hs_symbols-Unnamed_702
Genes (248): AACS, ACAD11, ADORA3, AFTPH, AKAP6, AKIRIN2, ANP32E, APOL4, ARHGDIB, ARL3, ARPC5L, ATP6V1D, ATP6V1H, ATP7A, AVP, BBIP1, BBS7, BDNF, BEST1, BGLAP, BMP3, BMP4, BPI, BTN1A1, C3AR1, C4B, CAPZB, CASP3, CCL24, CCN1, CCNA2, CCNB3, CD33, CDC14A, CDC20, CDC73, CDK2AP1, CDK5RAP3, CLEC7A, CLIC6, CLSTN2, COA6, COPS3, CPLANE1, CRBN, CXCL8, CYP26B1, DSN1, DYDC2, DZIP3, EPPK1, ESF1, EXO1, EXOSC9, FBXO31, FEZF1, FGFBP1, FOXK2, FXYD3, GALNT1, GMNN, GNA14, GPAM, GPR107, GRHL3, GRXCR1, H2BC12, H2BC15, H2BC9, HAPLN4, HCN1, HNF1A, HNRNPU, HOXC10, HOXD10, HROB, HSD17B6, HSD3B1, HSPA1A, HSPA2, HTR3A, HTR7, HUS1, IFIT1, IFNA4, IFNAR1, IHH, IL15, IL20RB, IL4, IMPDH1, INO80D, INS, IRGM, ISLR2, ITCH, ITGAV, ITGB1, JAGN1, JPH2, JUN, JUP, KCNB1, KCNH1, KCNMA1, KCNQ2, KLF4, KNL1, LAPTM5, LBH, LEF1, LEP, LLGL2, LMNB1, LRP1, LYN, MAD2L1BP, MAG, MAGEF1, MAOB, MAP3K6, MAP4K4, MCAM, MCIDAS, MLPH, MME, MMP12, MRE11, MSX2, MTFP1, MYCL, MYCN, NCAM2, NDUFB11, NDUFS4, NFATC2, NFRKB, NHERF1, NME7, NR1D1, NRAP, NRP1, OBI1, OR10V1, OTC, OVCH2, P2RX3, P2RY12, P2RY13, PAF1, PARP14, PARP16, PBRM1, PCDH1, PCDHGA8, PCNA, PDCD5, PDE6A, PDGFC, PER1, PGF, PIK3CD, PKNOX2, POMC, POU2AF1, POU2F1, POU4F2, PPP1R1A, PRAMEF7, PRAMEF8, PRMT9, PRPH2, PSD, PSMB10, PSMG2, PTF1A, PTH2R, PTK2, PTPN3, PXN, RAF1, RAP1A, RBBP4, RFK, RHOA, RMND5B, RNASE6, RPS4X, RPS7, SDR42E1, SELE, SELENOK, SF3B6, SKI, SLC25A14, SLC26A6, SLC39A8, SLC3A2, SLC44A2, SLC46A2, SLC8A1, SMU1, SNAP25, SOX10, SP100, SPAST, SPINK2, SPTBN4, SRBD1, STAU1, STK11, STRBP, STX19, TAOK2, TARS2, TAS2R42, TCF7L1, TCF7L2, TCHH, TDRD12, TENT4B, TGFB3, THBS1, TIPE3, TLR4, TRIM11, TRIM23, TRIM55, TRIO, TRIP13, TSC2, TSPAN8, TTC7A, TTLL13, TUBA1A, UCN, UQCC3, USP13, USP17L7, VAMP7, VCP, WDR59, WNT3A, WNT5A, ZC3H12B, ZFP36L1, ZNF580, ZNFX1

Column: mmc5.xlsx-h_all_v2022_1_Hs_symbols-Unnamed_703
Genes (244): ADGRB1, AGPAT5, AIF1L, AIMP2, ALDH7A1, ALKAL1, AOC3, APOH, APOL3, APOO, AREG, ARF1, ARHGAP17, ARHGAP44, ARMCX3, ARRB2, ATP6V0A1, AURKA, BCL2A1, BMP2, BMP4, BTC, CABP1, CALM2, CCDC88C, CCNB1, CD3E, CD74, CDADC1, CDC14B, CEACAM1, CHMP1A, CHRFAM7A, CHTF8, CLEC12B, CLIC3, CPEB4, CXCL5, CYREN, DDIT4, DDRGK1, DDX21, DERL1, DHRS3, DOLPP1, ECSCR, EGLN1, EIF2AK3, ELP3, ERO1A, FEZ2, FEZF1, FSIP2, FZD5, GBA2, GDF3, GET3, GMPPB, GOLGA8S, GPR152, GPR87, GSAP, GSDMD, H2BC14, H3C1, HBA1, HEG1, HGS, HNF1B, HOXC11, HOXD11, HPS6, HSD3B2, HSPA1B, HSPA5, HTR4, HYAL1, ICAM1, IFIT3, IFNAR2, IFNG, IKBKB, IL18, IL21, IL27RA, IL4R, IL9, IMP3, IMPACT, IMPDH2, INPP5B, INSM1, ITGB1, ITGB3, JAM3, JCHAIN, JMY, JUP, KCNA5, KCNK6, KCNMB1, KCNQ3, KIF13A, KIF15, KIF18A, KLHL25, LAMTOR4, LCK, LGALS1, LHB, LLGL1, LONP2, LRP6, LRRN1, LSAMP, LTBP1, MAN2A1, MAP10, MAP2K1, MAP2K2, MAPT, MCC, MMP14, MOAP1, MPC1, MT3, MT4, MYF5, MYOZ1, MZB1, NANOS1, NDUFA13, NDUFS5, NEDD4, NFE2L2, NINJ1, NKD2, NKX3-2, NPBWR1, NRAS, OVCH1, OVOL2, P2RX4, PCDH8, PCGF5, PDE4B, PDHA1, PELO, PFN2, PGK1, PHF10, PIGX, PIK3CG, PIRT, PJA2, PKMYT1, PLA2G2F, PLA2G4C, POU2F1, POU2F2, PPARG, PPIL1, PPP1R14C, PPP1R2, PPT2, PRAMEF17, PRAMEF25, PSEN1, PTCH1, PTER, PTPN6, PTPRD, RAB11FIP3, RAB8A, RAG1, RASAL3, RASSF5, RBBP6, RBBP7, REEP2, RHCG, RMI1, RNASEL, ROCK2, RPS15, RPS4Y1, SACK1D, SART1, SCIMP, SCN11A, SELL, SEMA5B, SETD4, SHH, SIAH2, SLC12A6, SLC17A6, SLC26A5, SLC4A2, SLC5A5, SLC8A3, SLIT2, SNCA, SORT1, SOX11, SPATC1L, SPI1, SPP1, SPTBN1, SRC, STAT3, SUGT1, SYNGAP1, SYPL1, TAOK2, TBC1D17, TCHHL1, TCL1A, TLR9, TLX1, TMEM100, TMF1, TNF, TNFSF12, TOMM40L, TRIB3, TRIM54, TRIM63, TRPV1, TSG101, TSPO, TTK, TUBA1C, UMODL1, USH2A, VPS13C, WNT7A, WRAP53, ZACN, ZEB1, ZFHX3, ZFYVE28, ZMIZ1, ZNF580

Column: mmc5.xlsx-h_all_v2022_1_Hs_symbols-Unnamed_704
Genes (244): ABTB1, ADCK2, AKNA, AKR1C3, ALKAL1, ANAPC5, APOLD1, APP, AQP1, AQP4, AREG, ASGR1, ATP10A, ATP5MC1, ATP5MC2, ATRX, ATXN1L, AUNIP, AVP, B2M, BARD1, BCAM, BCL10, BLID, BMAL1, BMP5, BRCA1, C1QTNF12, C5, CACNA1A, CARTPT, CCAR2, CCL3, CCNL1, CD36, CD3G, CD79A, CDC14A, CDK16, CDK5RAP1, CELF4, CENATAC, CFLAR, CITED1, CLEC4D, CLSTN3, CNOT9, CORO1B, CRIPTO, CWF19L1, CXCL8, DNAAF3, EEF2, EIF2AK4, FA2H, FANK1, FBXW7, FCGR3A, FCHSD1, FERMT3, FEZ1, FIBP, GALNT18, GNB4, GNPTAB, GOLGA8J, GPR158, GSTO1, H2BC7, H4C9, HAND2, HECTD3, HELT, HERC5, HOXC13, HOXD13, HPS6, HSPA1L, HTR5A, IDE, IDO1, IFNA1, IFNB1, IFNW1, IL1A, INSL3, IQSEC1, ITGB2, JAG2, JAM3, KANSL2, KCNC1, KCNH2, KCNK10, KCNN1, KCNS1, KIF9, L1CAM, LEP, LGALS3, LGI3, LHCGR, LHX2, LIMA1, LRP5, LRRC26, MACC1, MAP1B, MAP2K2, MAP2K3, MAPK8IP1, MBL2, MDK, MED1, MIA2, MIB1, MKKS, MLXIPL, MMRN2, MNT, MOB2, MRPL39, MRPS25, MT-ND3, MTG1, MYF6, MYO18A, MYO18B, MYO1G, MYO6, NDRG4, NDUFS6, NECAB2, NEU4, NFKB1, NHEJ1, NHERF1, NKG7, NOP58, NSF, OR6X1, OVGP1, P2RX5, P2RY12, PCDH9, PDC, PDX1, PGM5, PHF1, PI4K2A, PIAS1, PIP4K2B, PITX2, PIWIL2, PJA1, PKD2L1, PLA2G1B, PLN, PLPP1, PON1, POU2F2, POU3F1, PPEF2, PPP2CA, PPP3CA, PSAT1, PSMB9, PSMD3, PTN, PTPN11, PTPRM, RAB40C, RALGDS, RAP2A, RBBP7, RELA, RIPK4, RMND5A, RNF4, RPL12, RPL23, RPS20, RPS5, SARS1, SELP, SEMA4C, SEPTIN2, SERPINB12, SHISA2, SINHCAF, SLAMF1, SLC12A8, SLC1A1, SLC30A5, SLC4A10, SLC6A1, SLC9A1, SLF1, SMO, SNCG, SNX6, SOX12, SOX7, SPP1, SPRY4, SRC, SRD5A1, STAT5A, STK11, STMND1, SULT1C3, SYK, SYT1, SYVN1, TCF21, TCF7L2, TFDP3, THAP11, THEMIS2, THOC7, THRA, THY1, TLR9, TLX2, TM9SF2, TMEM126A, TMEM132A, TMEM41B, TNFAIP3, TNFAIP6, TNIP2, TRIB3, TRIM64C, TRIM8, TTC7A, TTK, TTN, TUBA4B, VGF, WNT7B, XCL1, XIAP, ZDHHC4, ZNF547

Column: mmc5.xlsx-h_all_v2022_1_Hs_symbols-Unnamed_705
Genes (240): AARSD1, ABCG1, ACAA1, ACVR1B, ADAM17, ADIPOQ, AICDA, ALDH4A1, ALG11, ALKBH4, ANAPC7, AQP1, ATP6V1E2, ATP6V1G2, ATP9B, AURKC, AVPR1A, AWAT1, AXIN1, BAG6, BCL2, BCL2L1, BMI1, BMP2, BMP6, BRCA2, BTK, C5AR1, CAB39L, CACNA1B, CAPG, CASP3, CASR, CAV1, CAVIN4, CCK, CCL19, CCND2, CD33, CD34, CD79B, CDK10, CEACAM1, CENPT, CFI, CHURC1, CLN6, CLSTN2, CMTM6, CTSA, CX3CL1, CXCR1, CYP4F11, DALRD3, DDR2, DNAJA4, DPYSL5, DRC1, DYRK2, EPB41L5, EPPIN, ERRFI1, ESPN, FAS, GBP7, GDF15, GET4, GOLGA8T, H2AC14, H2BC6, HAMP, HAP1, HJV, HLA-DOA, HOXA1, HOXD1, HPN, HSPA2, HSPA6, HTR6, IDO1, IFI16, IFNA2, IHH, IL10, IL1B, IL33R, INHA, INSM1, IRF1, IRGM, ITCH, ITGB6, JAK2, KCNC2, KCNJ1, KCNJ2, KCNN2, KCNS2, KIF3B, KIF7, KLF3, KLK14, L1CAM, LAMA2, LAP3, LEP, LGALS1, LGALS9, LHX1, LIPG, LMAN1, LORICRIN, LSM7, LTF, LUM, LURAP1, LY9, MAP2, MAP2K3, MAP2K5, MAPK8IP1, MBOAT4, MCL1, MECP2, MEIS3, MIPEP, MKKS, MSH2, MYO1B, MYO1C, MYO7A, NANOS2, NDUFS8, NEFM, NGF, NHERF1, NKX3-1, NME9, OR6M1, P2RX7, PBX4, PBXIP1, PCDHA9, PCNA, PDE6G, PDXP, PIK3C2A, PIK3CA, PINK1, PIP4K2C, PKD1, PLA2G2A, PLEKHN1, PLP1, PLPP2, PODXL, POLR2D, POU3F2, PPARA, PPP1R10, PPP1R7, PPP3CB, PPT1, PRPF4, PSRC1, PTEN, PTK7, PTPRD, PTPRS, PTPRZ1, RAB11B, RAC1, RANGAP1, RAP2B, RAP2C, RAPGEF2, RBBP8, RBM41, RCN3, RHBDD1, RHBDF1, RNASE7, RNF216, RNF5, RPAP2, RYK, SELPLG, SEMA4A, SERPINB11, SHISA6, SLC1A1, SLC1A3, SLC25A39, SLC26A4, SLC6A3, SLC9A2, SLX1B, SMC6, SNX27, SNX6, SORCS2, SOX4, SPINT1, SRC, SRD5A2, SRPK1, STAT5B, STMP1, STX8, SUMO3, SYNJ2BP, SYT4, TAS2R60, TCHP, TEC, TGFA, THRB, TLR2, TMEM163, TNFRSF13B, TNIP3, TNP1, TNXB, TP53, TREM2, TRPV2, TUB, TUBA3C, TXNL4B, UBAP1L, VIP, VPS37C, VPS72, WDR1, WNK1, WNT11, ZDHHC2, ZFHX3, ZNF773

Column: mmc5.xlsx-h_all_v2022_1_Hs_symbols-Unnamed_706
Genes (242): ABHD17B, ACP3, ACVRL1, ADGRB2, ADGRE5, AIRE, ASB13, ASIC3, ASPDH, ATP6AP1, ATP8A2, AUP1, AVEN, B3GNT8, BARD1, BAX, BCAR1, BCL2L2, BLOC1S4, BMP4, BMP7, BRAP, BRCA1, BRCA2, BRINP3, CACNA1C, CALM3, CAMP, CAPRIN1, CATSPER4, CAV2, CAV3, CBLL1, CBR1, CCDC88C, CCL3, CD177, CD247, CD28, CD38, CDCA8, CDH1, CDK11A, CDK5R1, CDK5R2, CHCHD10, CHCHD5, CHRDL1, CHRNA9, COL3A1, CPEB1, CRLS1, CTR9, CUL4B, CXCR2, DARS2, DCUN1D2, DGAT2, EPB41L4A, ERRFI1, ESPL1, FAS, FBXL17, FIGNL2, FURIN, FXR1, GOLGA8B, GOLGA8K, GPR37L1, GUCY2D, H2BC3, H2BC9, HAUS6, HCAR2, HELB, HLA-DMA, HMCN1, HOMER3, HOXA2, HOXD3, HSPA4, HTR7, IFI16, IFNA4, IFNG, IGF1, IL10, IL11, IL1RAP, IL2, INHBA, INSR, IRF2, ITCH, ITGB8, JAK3, JPH3, KCNJ2, KCNN3, LAMA2, LAMA3, LATS1, LEPR, LGALS2, LIF, LSM8, LTK, LYN, MAD1L1, MAP1LC3B, MAP2K5, MAP3K7, MAP6, MARCHF2, MCU, MEF2C, MIA3, MIEN1, MIF, MLX, MMP12, MRPL48, MSH2, MSH3, MYO5A, MYO9A, MYOD1, NAA15, NABP2, NANOS3, NDUFV2, NEFH, NGFR, NME8, NONO, NR1H4, NRXN3, NTSR1, OR10G4, P2RY1, PDE4A, PDE4D, PDE6H, PDHA2, PERP, PICALM, PIGS, PIK3CA, PIN1, PKD2, PLA2G5, PLBD1, PLPP3, POLR2G, POR, POU3F3, PPARD, PPP3R1, PRDM1, PRKX, PRPF3, PSMC3, PSMF1, PTGDS, PTGIS, PTPRM, PTPRN, PTS, QRICH2, RAB40B, RAC1, RAC2, RALGPS2, RAP1A, RARRES2, RBMS1, RC3H2, RGPD8, RGS9BP, RHOC, RHOU, RIPOR1, RNF6, ROCK2, RPS4X, RPS6, RXRB, S100A4, SDCBP, SEMA3G, SEMA6A, SF3A2, SFRP1, SHMT2, SHROOM4, SHTN1, SLAMF1, SLC1A1, SLC1A4, SLC27A1, SLC38A2, SLC39A7, SLC6A4, SLC7A1, SLC9A3, SMCP, SNAP25, SNX19, SOX11, SOX17, SPDYE3, SRF, STC1, STIMATE, SYT5, SYT8, TACR2, TBX10, TFAP2B, TFRC, TGFB1, TIMP1, TIPIN, TLR4, TMEM43, TNP2, TP53, TREM2, TRIM27, TRIM44, TRPV1, TUBA1C, TWIST1, UCHL5, USP9X, WNT3A, WT1, XAB2, ZC3H12A, ZFP36L1, ZNF706, ZNF776

Column: mmc5.xlsx-h_all_v2022_1_Hs_symbols-Unnamed_707
Genes (251): ABCD3, ACTL6A, ACTL6B, ACVR2A, ADGRB3, AGPAT1, ANXA1, APOE, ARF1, ARHGEF10L, ARL1, ARL2, ARSA, ATP23, ATP5MC3, BAG5, BAX, BCL2L2, BLK, BMP8A, BMPR1A, BNIP3L, BRAF, C1QTNF12, CACNA1D, CALR, CAPN3, CARD18, CARD19, CAST, CBFA2T3, CBR3, CCDC77, CCKAR, CCL11, CCND3, CD4, CDC42, CDH23, CFAP107, CHMP1B, CLTRN, CNTF, COP1, COPS4, CPLANE2, CPSF3, CROT, CSNK1D, CTAGE15, CUBN, CUL4A, CXCL12, CYP20A1, DLL4, DMRT3, DNLZ, EMILIN2, ETNK1, FAM50A, FASTKD5, FFAR4, FOXL2, FTO, FZD4, GDF5, GET3, GFRA2, GFRAL, GNA14, GOLGA6C, H2BC10, H4C5, HBB, HNRNPCL1, HOMER2, HOXA3, HOXD4, HRAS, HSPA5, HSPA8, ICAM1, ID2, IFNA5, IFNGR1, IFT80, IGF1, IKBIP, IL10RA, IL12A, IL12B, IL1A, IL21, IL2RB, IL4, ILRUN, INHBB, INSM1, INTS11, IRF3, ITGA6, ITPKA, JARID2, KCNE1, KCNE2, KCNJ10, KCNJ3, KCNN4, KCNS3, KCP, KDM7A, KLHL36, LAMA3, LAMTOR1, LARP6, LCAT, LGALS3, LGR4, LHX1, LIMK1, LIMK2, LMNB2, LPCAT1, LST1, LYN, MAD1L1, MAIP1, MAP2K6, MAP3K3, MAPK8IP1, MAPT, MARCHF7, MDH2, MIF4GD, MLST8, MOB1A, MRPS18A, MRPS21, MRPS23, MSH3, MSX1, MTUS1, MYOC, MYOD1, MYOG, NBR1, NCCRP1, NCF1, NDE1, NEFL, NID1, NLE1, NLGN3, NOS3, NR1D1, NRXN1, NUMA1, OR10G7, ORMDL1, OTUD7B, P2RY4, PAH, PAK6, PAPLN, PARVG, PDE2A, PDE6A, PDE8B, PDE9A, PDK3, PIK3CB, PIP5K1A, PKD1, PKM, PLCG2, PLIN5, PML, POLR2A, POU3F4, POU4F1, PPARG, PPIA, PPP1R8, PRDM12, PRKAA1, PSMB8, PSMD7, PTGIS, PTPRO, PYCR1, RAF1, RECQL, RERE, RFX4, RHOG, RHOU, RLIM, RNF20, RNF34, ROCK2, RPP21, RPS6KA1, RPSA, S100A7, SBF2, SH3BGRL, SIRPG, SLC11A1, SLC13A2, SLC1A1, SLC1A2, SLC1A7, SLC9A5, SLC9A7, SOCS5, SOX18, SPDYE2, SPOCK2, SREBF1, SRF, SSTR1, STAT5B, STK3, STX17, SYT7, TACC1, TBX1, TBXA2R, TDG, TFDP1, TFR2, TGFB1, TGFB2, TIMP2, TJP2, TMF1, TNFSF4, TOMM5, TOP2A, TPD52L1, TRIM7, TRIP13, TXK, UBAP1, ULK1, ULK2, WFS1, WNK4, XBP1, YTHDF2, ZNF256

Column: mmc5.xlsx-h_all_v2022_1_Hs_symbols-Unnamed_708
Genes (242): ABCD4, ABHD6, APOE, AQP4, ARHGAP17, ARHGDIA, ARHGEF7, ARL2, ASIC5, ATF1, ATF4, ATP6V0D1, ATP7A, AXIN1, BATF3, BCL2L12, BEX4, BFAR, BMP15, BMP5, BMP6, BMP8B, BMPR1B, BRIP1, BTRC, CACNA1E, CAMK4, CAMP, CAPZA1, CBS, CCL17, CCNE1, CCR2, CD34, CD36, CD40, CD6, CDH1, CERKL, CTNNB1, CUL3, CXCL10, CYBRD1, DAGLA, DCDC2, DCTN4, EFCAB14, EFTUD2, EIF3E, EIF3H, ENHO, FAM110C, FBXL12, FBXO31, FN3KRP, FZD7, GATAD2B, GNL3L, GOLGA6D, GOLPH3, GPIHBP1, H2AC8, H2BC4, HES3, HOATZ, HOMER1, HOXA4, HOXD8, HRH4, HSD17B10, HSPA6, HSPA9, IFI27, IFIT2, IFNA6, IFNGR2, IGF1R, IHO1, IL12B, IL13, IL1B, IL5, IMPACT, ING4, IQCB1, IRF4, ISL1, ITPR3, JUN, KAT8, KCNJ4, KCNMA1, KCNQ1, KEL, KIF23, KLHL22, KLHL25, LAMA5, LAMTOR4, LEPROT, LHX9, LIMS1, LMNA, LPXN, LRP1, LYZL6, MAD2L1, MAP2K7, MARCHF1, MARK4, MATN1, ME1, MEOX2, MRPS10, MRPS33, MSH4, MSX2, MYO1B, NCK2, NDEL1, NDUFV3, NEK3, NINJ1, NOA1, NOD2, NOL3, NOX5, NPY, NR2C2, NRROS, NUB1, NVL, OBSCN, ODAD1, OR8D4, ORMDL3, PAFAH1B1, PCGF5, PDCD1LG2, PDE6C, PDGFB, PIM1, PKDCC, PKM, PKNOX1, PLSCR1, POLR2D, POLR3K, POU4F1, POU4F2, PPAT, PPP1R14D, PRCP, PRKACA, PRMT1, PRPF39, PRR5L, PRRX2, PSMD10, PTGES, PTPA, PTPRS, RAC1, RALA, RAP1GAP, RARRES2, RCC1L, RGMA, RGS2, RHOH, RNASET2, RNH1, ROM1, RUBCN, RUFY1, RWDD1, S100A14, S100A8, SELPLG, SENP2, SH3TC2, SLC10A1, SLC1A2, SLC1A3, SLC26A6, SLC44A4, SMARCA2, SMPD3, SNX6, SORL1, SPDYE21, SPI1, SRM, SST, SSTR2, STAT3, STK4, STS, STX17, SZT2, TACR1, TAFAZZIN, TAP2, TCN1, TGFB1, TGFB2, TGFB3, TIMP3, TMBIM6, TMCO1, TMEM109, TMEM33, TMEM41B, TMSB4X, TMTC4, TNFRSF6B, TNKS, TP53INP2, TRABD2B, TRAF2, TRAPPC1, TRIM56, TRIM67, TULP1, TWF1, TYK2, UBQLN3, ULBP3, UNC119, UPF1, USP46, VWC2L, WDR48, WNK1, WNT4, XDH, XRN1, ZFP36L1, ZFP36L2, ZNF335, ZNF592, ZNF830

Column: mmc5.xlsx-h_all_v2022_1_Hs_symbols-Unnamed_709
Genes (243): AARS2, ABHD17C, ACBD7, ACSL5, ACVR1, ADAMTS1, AKAP6, ALKAL1, ALKBH1, APBA3, AQP2, ASPH, ATP8B1, AURKA, AXIN2, BAK1, BCL11A, BCOR, BECN1, BMP7, BRINP2, CACNA1A, CAPG, CARD11, CARS1, CASP3, CBL, CCDC88C, CCN3, CCND1, CCT2, CCT3, CD7, CHMP3, CHP2, CLSTN2, CNTLN, COLEC12, COQ5, CRIPTO, CRPPA, CSNK2B, CUL2, DEK, DHTKD1, DHX29, DNAJB12, DNAJC3, DPF2, DSN1, DTNBP1, DYRK1B, EGLN1, ELAC2, ELL3, ETV7, FADS2, FOXK2, FXYD7, FZD8, GBP7, GDNF, GJC2, GOLGA8M, H2BC17, H4C4, HAGH, HES1, HIF1AN, HLA-DRA, HOOK3, HOXA5, HOXD9, HSPB1, ICAM2, ID3, IFIT1, IFNA7, IFNW1, IGF2, IL10RB, IL12RB1, IL13RA2, IL2, IL6, IMPG1, INS, IQANK1, IREB2, IRF5, ITGA1, JAK2, JUNB, KCNAB2, KCNE1, KCNJ5, KCNN4, KCNQ2, KDM4A, KIF17, KIF5B, KIF9, LAMB1, LEF1, LGALS9, LONP1, LONRF3, LPIN2, LRP1, MAIP1, MAP1A, MARCHF1, MBP, ME2, MED9, MELK, MET, MEX3D, MINK1, MSH5, MT3, MTMR2, MTSS2, MYO18A, MYT1, NAGLU, NAT10, NBL1, NEDD4, NEK4, NEO1, NKAP, NKX2-2, NRARP, NTN1, OR5F1, OR8B3, OXA1L, PAGE4, PDE3A, PDE5A, PDE6B, PDE6D, PEX2, PIK3CD, PKP2, PMAIP1, PNPLA8, POLR2G, POU4F2, PPARA, PPP1R10, PRAMEF9, PRF1, PRMT6, PROX1, PTGDR, PTGS1, PTH, PTN, PTPRZ1, QARS1, RAC2, RAD17, RALB, RAP1GDS1, RB1, RGMA, RGPD1, RGS4, RHOG, RNF146, ROCK2, RPE, RPL23A, RRAGD, RXFP1, S100A9, SCAF11, SEMA3E, SERF1A, SGSH, SKP1, SKP2, SLC10A2, SLC16A3, SLC1A3, SLC1A4, SLC30A1, SLC3A2, SLC44A2, SLC8A1, SLIT3, SMARCA4, SMPD3, SNAP29, SOX13, SOX4, SPDYE5, SPINK1, SPOUT1, SRPX, SSTR1, SSTR3, STAT1, STOX2, TACR3, TAPBPL, TCP1, TET2, TEX19, TFAP2A, TGFB2, THPO, THY1, TIMP4, TMEM14B, TNF, TNFRSF4, TNN, TOLLIP, TRAF6, TRIM21, TULP2, TXK, UBASH3B, UBXN8, UGT1A8, USP14, USP17L2, VDAC1, VSIR, VWC2, WAC, WBP11, WDR24, WDR41, WFDC8, YWHAZ, ZAR1L, ZDHHC13, ZDHHC14, ZDHHC2
